Source: Rummagene, which extracts columns of genes from supplementary tables. Genes are given as human symbols even where the study used another organism, and not in the table's order.

Genes (10): ATP5PF, F10, F11, F12, F2, F3, F5, F7, F8, F9
Column: 41598_2024_Article_78589.nxml-Table_2-Function; 41598_2024_Article_78589.nxml-Table_3-Function; 41598_2024_Article_78589.nxml-Table_4-Function; 41598_2024_Article_78589.nxml-Table_5-Function

Paper: PMC11585601
